Paper: PMC8693955
Source: Rummagene, which extracts columns of genes from supplementary tables. Genes are given as human symbols even where the study used another organism, and not in the table's order.

Column: mbc-32-ar25-s002.xlsx-Raw_data-Gene_Symbol
Caption: Click here for additional data file
Genes (2050): A2ML1, AAAS, AARS1, AARS2, AATF, ABCB7, ABCD1, ABCD3, ABCE1, ABCF2, ABCF3, ABCG2, ABHD14B, ABI1, ACAA1, ACAA2, ACAD9, ACADM, ACADVL, ACAT1, ACAT2, ACBD3, ACLY, ACO2, ACOT8, ACOT9, ACOX1, ACSF3, ACSL3, ACSL4, ACTB, ACTBL2, ACTL6A, ACTL8, ACTN1, ACTN2, ACTN4, ACTR1A, ACTR2, ACTR3C, ACY1, ADAR, ADD1, ADK, ADPGK, ADSL, ADSS2, AFG2B, AFG3L2, AGL, AGPS, AHCTF1, AHCY, AHCYL1, AHNAK, AHNAK2, AHR, AHSA1, AIFM1, AIMP1, AIMP2, AK2, AKAP1, AKAP8, AKAP8L, AKR1A1, AKR7A2, ALB, ALDH18A1, ALDH1B1, ALDH3A2, ALDH5A1, ALDH7A1, ALDH9A1, ALDOA, ALOX12B, ALYREF, AMPD2, ANAPC1, ANAPC5, ANKLE2, ANKRD28, ANKRD40, ANKRD52, ANP32A, ANP32B, ANP32E, ANXA1, ANXA11, ANXA2, ANXA5, ANXA6, ANXA7, AP1B1, AP1G1, AP2A1, AP2A2, AP2B1, AP2M1, AP2S1, AP3D1, APC, APEH, API5, APMAP, APOD, APOO, APP, APRT, ARCN1, ARF3, ARF4, ARG1, ARHGAP1, ARHGAP24, ARHGDIA, ARL1, ARL6IP4, ARL6IP5, ARL8A, ARMC1, ARMC5, ARPC2, ARPC3, ARPC4, ARPC5, ARPC5L, ARPP19, ASNS, ASPH, ASPM, ASS1, ATAD1, ATAD3A, ATAD3B, ATF6, ATG3, ATIC, ATL2, ATL3, ATP1A1, ATP1B1, ATP1B3, ATP2A2, ATP2C1, ATP5F1A, ATP5F1B, ATP5F1C, ATP5F1D, ATP5ME, ATP5MF, ATP5MK, ATP5PB, ATP5PD, ATP5PF, ATP5PO, ATP6AP1, ATP6AP2, ATP6V0C, ATP6V1A, ATP6V1E1, ATP6V1H, ATR, ATXN10, ATXN2, ATXN2L, AZGP1, B2M, B3GAT3, B4GALT1, BABAM1, BAG1, BAG2, BAG3, BAG4, BAG5, BAG6, BAIAP2, BAIAP2L1, BANF1, BASP1, BAX, BCAM, BCAP31, BCKDK, BET1, BLMH, BLVRA, BPNT2, BRAT1, BRCC3, BSG, BST2, BTF3, BTF3L4, BUB3, BYSL, BZW1, BZW2, C12orf57, C19orf53, C1QBP, C8orf82, CACYBP, CAD, CALCOCO1, CALD1, CALML3, CALML5, CALR, CALU, CAND1, CANX, CAP1, CAP2, CAPG, CAPN2, CAPNS1, CAPRIN1, CAPZA1, CAPZB, CARD10, CARD14, CARS1, CARS2, CASK, CASP14, CAST, CAT, CC2D1A, CCDC124, CCDC34, CCDC47, CCDC51, CCDC6, CCN1, CCNT1, CCT2, CCT3, CCT4, CCT5, CCT6A, CCT7, CCT8, CD109, CD276, CD44, CD55, CD99, CDC123, CDC37, CDC42, CDC42EP1, CDC42EP4, CDC5L, CDC7, CDC73, CDK1, CDK13, CDK5RAP3, CDKAL1, CDKN2A, CDKN2AIP, CDSN, CDV3, CELSR2, CEP120, CEP250, CEP55, CEP89, CEP97, CFL1, CHCHD3, CHERP, CHMP4A, CHMP4B, CHMP5, CHORDC1, CISD1, CKAP4, CKAP5, CKB, CLASP1, CLIC1, CLINT1, CLIP1, CLPB, CLPP, CLPTM1L, CLPX, CLTA, CLTC, CMBL, CMPK1, CNBP, CNOT1, CNOT12, CNOT2, CNP, CNPY2, COA3, COL1A1, COL3A1, COMT, COPA, COPB1, COPB2, COPE, COPG1, COPG2, COPS2, COPS3, COPS4, COPZ1, COQ9, CORO1B, COX17, COX4I1, COX5A, COX5B, COX6C, COXFA4, CPD, CPNE1, CPNE8, CPS1, CPSF6, CPSF7, CPT1A, CPT2, CRKL, CRNN, CRTAP, CRYBG3, CS, CSDE1, CSE1L, CSNK1D, CSNK2A1, CSPG4, CSRP1, CST4, CSTA, CSTB, CSTF1, CSTF2, CSTF3, CTBP2, CTC1, CTH, CTNNA1, CTNNAL1, CTNND1, CTPS1, CTSD, CTSZ, CTTN, CUL1, CUL2, CUL3, CUL4A, CUTA, CWC15, CYB5R3, CYC1, CYCS, DAG1, DAP3, DARS1, DBN1, DBT, DCD, DCTN1, DCTN2, DCXR, DDB1, DDI2, DDOST, DDRGK1, DDT, DDX1, DDX17, DDX18, DDX19A, DDX20, DDX21, DDX24, DDX27, DDX39B, DDX3X, DDX41, DDX42, DDX5, DDX50, DDX6, DECR1, DEGS1, DEK, DFFA, DHCR24, DHODH, DHX15, DHX30, DHX40, DHX8, DHX9, DIAPH1, DIAPH3, DLAT, DLD, DLG1, DLST, DMBT1, DMD, DNAAF10, DNAJA1, DNAJA2, DNAJA3, DNAJB1, DNAJB11, DNAJB12, DNAJB14, DNAJB4, DNAJB6, DNAJC10, DNAJC13, DNAJC16, DNAJC19, DNAJC7, DNAJC9, DNM1L, DNM2, DOCK7, DPM1, DPM3, DPP3, DPY30, DRG1, DSC1, DSC3, DSG1, DSG2, DSP, DSTN, DTNB, DTX2, DTX3L, DUSP3, DUT, DYNC1H1, DYNC1I2, DYNC1LI1, DYNC1LI2, DYNLL1, EBNA1BP2, ECEL1, ECH1, ECHS1, ECI1, ECI2, ECPAS, EDC4, EDF1, EEA1, EEF1A1, EEF1B2, EEF1D, EEF1G, EEF2, EFHD2, EFTUD2, EGFR, EHD1, EHD2, EIF2A, EIF2AK2, EIF2B3, EIF2S1, EIF2S2, EIF2S3, EIF3A, EIF3B, EIF3CL, EIF3D, EIF3E, EIF3F, EIF3G, EIF3H, EIF3I, EIF3J, EIF3K, EIF3L, EIF3M, EIF4A1, EIF4A2, EIF4A3, EIF4B, EIF4E2, EIF4G1, EIF4G2, EIF4G3, EIF4H, EIF5, EIF5A, EIF5B, EIF6, ELAC2, ELAVL1, ELOF1, ELOVL1, ELP3, ELP4, EMC1, EMC10, EMC2, EMC7, EMC8, EMD, EML4, ENAH, ENO1, ENO3, ENTR1, ENY2, EPB41L2, EPHX1, EPN1, EPRS1, EPS15L1, ERAL1, ERC1, ERGIC3, ERLIN2, ERMP1, ERP29, ERP44, ESD, ESYT1, ESYT2, ETF1, ETFA, ETFB, EWSR1, EXD2, EXOSC6, EXOSC9, EZR, FABP5, FAF1, FAF2, FAHD1, FAM120A, FAM162A, FAM20B, FAM32A, FAM50A, FAR1, FARS2, FARSA, FARSB, FASN, FASTKD2, FASTKD4, FASTKD5, FAU, FBL, FBLN7, FBXO21, FBXO3, FBXO45, FDPS, FECH, FEN1, FERMT2, FH, FHAD1, FHL2, FHL3, FIS1, FKBP10, FKBP15, FKBP1A, FKBP4, FKBP5, FKBP8, FLAD1, FLG, FLG2, FLII, FLNA, FLNB, FLNC, FLOT1, FMNL1, FN3KRP, FOXK1, FOXK2, FOXRED1, FOXRED2, FRG1, FRMD4B, FSCN1, FTH1, FTL, FTSJ1, FUBP1, FUBP3, FUS, FXR1, G3BP1, G3BP2, G6PD, GADD45GIP1, GAGE2A, GALM, GALNS, GALNT2, GALNT7, GANAB, GAPDH, GART, GATAD2A, GATAD2B, GBA1, GCAT, GCC2, GCDH, GCLM, GCSH, GDA, GDI2, GEMIN4, GEMIN5, GET3, GFM1, GFPT1, GGA1, GGCT, GID8, GIGYF1, GIGYF2, GLA, GLB1, GLG1, GLO1, GLRX3, GLRX5, GLT8D1, GLUD1, GMDS, GMPS, GNA12, GNAI2, GNAI3, GNAS, GNB1, GNB2, GNG5, GNL3, GNL3L, GNPAT, GNS, GOLGA2, GOLGA4, GOLGB1, GOLIM4, GOLT1B, GOPC, GORAB, GORASP2, GOSR1, GOT1, GOT2, GPD2, GPI, GPKOW, GPX8, GRB2, GRHPR, GRPEL1, GRSF1, GRWD1, GSDMA, GSK3B, GSN, GSPT1, GSR, GSS, GSTK1, GSTM3, GSTP1, GTF2E1, GTF2F1, GTF2F2, GTF2I, GTF3C3, GTF3C5, GTPBP1, GTPBP4, GUF1, H1-10, H1-3, H1-5, H2AC1, H2AC20, H2AC25, H2AZ2, H2BC18, HACL2, HADH, HADHA, HADHB, HAL, HARS1, HAT1, HAUS2, HAUS8, HAX1, HCCS, HCFC1, HDAC2, HDAC6, HDGF, HDLBP, HEATR1, HEXIM1, HGS, HIBADH, HIGD1A, HIGD2A, HINT1, HINT2, HK2, HLA-A, HLTF, HM13, HMBS, HMGB1, HMGN2, HMOX1, HMOX2, HNRNPA0, HNRNPA1, HNRNPA2B1, HNRNPA3, HNRNPAB, HNRNPC, HNRNPD, HNRNPF, HNRNPH1, HNRNPH2, HNRNPH3, HNRNPK, HNRNPL, HNRNPM, HNRNPR, HNRNPU, HNRNPUL1, HNRNPUL2, HOOK2, HOOK3, HP1BP3, HPD, HPDL, HPS6, HRNR, HSD17B10, HSD17B4, HSDL2, HSF1, HSP90AA1, HSP90AB1, HSP90B1, HSPA14, HSPA2, HSPA4, HSPA4L, HSPA5, HSPA8, HSPA9, HSPB1, HSPB8, HSPD1, HSPE1, HSPH1, HTRA2, HUWE1, HYOU1, IARS1, IARS2, IBA57, ICAM1, IDH1, IDH2, IDH3A, IDH3B, IDH3G, IFITM3, IFT172, IFT74, IGF2BP1, IGF2BP2, IGF2BP3, IGF2R, IGSF3, IK, IKBIP, IKBKG, ILF2, ILF3, ILKAP, IMMT, IMP3, IMPA1, IMPDH1, IMPDH2, INF2, INTS4, INTS9, INVS, IPO11, IPO4, IPO5, IPO7, IPO8, IPO9, IQGAP1, IQGAP3, IQSEC1, IRAK1, IRF2BP2, IRS2, ISOC2, ITGAV, ITGB1, ITGB5, ITPA, ITPR1, ITSN1, IWS1, JMJD6, JPH1, JUP, KANK2, KARS1, KCMF1, KCNG2, KCTD9, KDM1A, KEAP1, KHDRBS1, KHSRP, KIF15, KIF2C, KIF5B, KIF5C, KIFC3, KLC1, KLC2, KLC4, KLHL13, KPLCE, KPNA2, KPNA4, KPNA6, KPNB1, KPRP, KRR1, KRT1, KRT10, KRT12, KRT13, KRT14, KRT16, KRT17, KRT18, KRT19, KRT2, KRT23, KRT27, KRT3, KRT31, KRT38, KRT4, KRT5, KRT6A, KRT6B, KRT7, KRT71, KRT72, KRT76, KRT77, KRT78, KRT8, KRT80, KRT85, KRT9, KTN1, L1CAM, L2HGDH, LAMA1, LAMB1, LAMB3, LAMC1, LAMP1, LAMTOR1, LAMTOR2, LANCL1, LAP3, LARP1, LARP4, LARP4B, LARS1, LARS2, LAS1L, LASP1, LBR, LCK, LCN1, LDHA, LDHB, LDLR, LETM1, LGALS3, LGALS3BP, LIG3, LIMA1, LIN7C, LMAN1, LMAN2, LMNA, LMNB1, LMNB2, LMO7, LONP1, LONP2, LPCAT1, LPL, LPP, LRPAP1, LRPPRC, LRRC40, LRRC47, LRRC59, LRRFIP1, LRSAM1, LSG1, LSM2, LSM4, LSS, LTA4H, LTF, LUC7L2, LYZ, LZTS2, M6PR, MACF1, MACROH2A1, MAD1L1, MAGEB2, MAGED2, MAMDC2, MAN1A2, MAN2B1, MAP2K2, MAP4, MAP7, MAPK1, MAPK14, MARCKS, MARCKSL1, MAT2A, MAT2B, MATR3, MBD3, MCAM, MCCC2, MCM2, MCM3, MCM4, MCM5, MCM6, MCM7, MCMBP, MDH1, MDH2, ME1, ME2, MFAP1, MFN1, MGAT2, MGST1, MIA3, MICOS13, MICU1, MIF, MIIP, MIMS1, MLEC, MLF2, MMGT1, MMS19, MOB4, MOCOS, MOGS, MOV10, MPHOSPH10, MPZL1, MRI1, MRPL1, MRPL10, MRPL12, MRPL14, MRPL23, MRPL28, MRPL37, MRPL39, MRPL4, MRPL40, MRPL45, MRPL46, MRPL49, MRPS14, MRPS16, MRPS22, MRPS23, MRPS27, MRPS30, MRPS35, MRPS9, MRRF, MSH2, MSN, MSRB2, MT-CO2, MTA2, MTAP, MTARC1, MTCH2, MTDH, MTFR1, MTHFD1, MTHFD1L, MTO1, MTREX, MVD, MXRA7, MYBBP1A, MYG1, MYH10, MYH9, MYL6, MYO10, MYO19, MYO1B, MYO1C, MYO1E, MYO5A, MYO5C, MYO9B, MYOF, MYPN, N4BP3, NACA, NAMPT, NANS, NAP1L1, NAP1L4, NAPA, NARS1, NASP, NAT10, NAV1, NBAS, NCAPD2, NCAPG, NCAPG2, NCAPH, NCAPH2, NCBP1, NCCRP1, NCEH1, NCKAP1, NCLN, NCOR1, NCSTN, NDE1, NDUFA10, NDUFA5, NDUFA8, NDUFA9, NDUFAF2, NDUFB10, NDUFB4, NDUFS1, NDUFS2, NDUFS3, NDUFS5, NEDD1, NES, NFKB2, NFS1, NHERF1, NIBAN2, NIPSNAP1, NLN, NME1, NME7, NOC2L, NOL3, NOLC1, NOMO2, NONO, NOP2, NOP56, NOP58, NOTCH2, NPEPPS, NPLOC4, NPM1, NPM3, NPTN, NPTX1, NQO1, NQO2, NRAS, NSDHL, NSF, NSFL1C, NSUN2, NT5DC1, NTPCR, NUBP2, NUCB1, NUCKS1, NUCLEOLIN, NUDC, NUDT21, NUDT5, NUDT9, NUFIP2, NUMA1, NUP107, NUP133, NUP153, NUP155, NUP160, NUP188, NUP210, NUP214, NUP35, NUP43, NUP50, NUP54, NUP62, NUP85, NUP88, NUP93, NUP98, NXF1, OAT, OBI1, OBSL1, OCIAD1, OGA, OGDH, OGFOD1, OGT, OLA1, OPA1, OSTC, OSTF1, OXCT1, OXSR1, P4HA1, P4HA2, P4HB, PA2G4, PABIR2, PABPC1, PABPC3, PABPC4, PABPN1, PAF1, PAFAH1B1, PAFAH1B2, PAFAH1B3, PAGE1, PAICS, PAIP2, PAK1, PALLD, PAM16, PANK4, PAPLN, PAPSS1, PARK7, PARP1, PARP9, PAXIP1, PBXIP1, PC, PCBD1, PCBP1, PCBP2, PCMT1, PCNA, PCNT, PCYOX1, PDAP1, PDCD10, PDCD2, PDCD2L, PDCD4, PDCD5, PDCD6, PDCD6IP, PDE12, PDE8B, PDHA1, PDHB, PDIA3, PDIA4, PDIA5, PDIA6, PDK3, PDLIM1, PDLIM5, PDS5A, PDXK, PEBP1, PEF1, PELO, PELP1, PEPD, PES1, PEX1, PEX5, PFAS, PFDN2, PFDN5, PFKL, PFKM, PFKP, PFN1, PGAM5, PGD, PGK1, PGM1, PGP, PGRMC1, PGRMC2, PHB1, PHB2, PHGDH, PHKA1, PHKA2, PHKB, PHKG2, PHLDB3, PI4KA, PIAS4, PICALM, PIGS, PIH1D1, PIK3R2, PIP, PIP4K2C, PITPNB, PITRM1, PKM, PKN2, PKN3, PKP1, PKP2, PKP3, PKP4, PLAA, PLBD1, PLCD3, PLD1, PLD3, PLEC, PLEKHG4, PLEKHH2, PLIN3, PLK1, PLOD1, PLOD2, PLOD3, PLP2, PLS1, PLS3, PLXNB2, PML, PMPCA, PMPCB, PMVK, PNP, PNPT1, PODXL, POF1B, POLA2, POLD1, POLD2, POLDIP2, POLDIP3, POLE4, POLR1B, POLR1C, POLR2A, POLR2B, POLR2C, POLR2E, POLR3A, POLRMT, POP1, POR, POTEE, PPA1, PPFIBP1, PPIA, PPIB, PPIF, PPIL3, PPL, PPM1G, PPOX, PPP1CA, PPP1CB, PPP1R12A, PPP1R12C, PPP1R13L, PPP1R7, PPP2CB, PPP2R1A, PPP2R1B, PPP2R2A, PPP2R5A, PPP3CB, PPT1, PQBP1, PRDX1, PRDX2, PRDX3, PRDX4, PRDX5, PRDX6, PREB, PRIM2, PRKAA1, PRKAR1A, PRKAR2A, PRKCSH, PRKDC, PRMT5, PRND, PRORP, PRPF19, PRPF31, PRPF4, PRPF40A, PRPF6, PRPF8, PRPS2, PRPSAP1, PRPSAP2, PRRC1, PRRC2A, PRRC2C, PRSS1, PRSS21, PRSS3, PRSS56, PSAP, PSAT1, PSIP1, PSMA1, PSMA2, PSMA3, PSMA4, PSMA5, PSMA6, PSMA7, PSMB1, PSMB2, PSMB3, PSMB4, PSMB5, PSMB6, PSMB7, PSMC1, PSMC2, PSMC3, PSMC4, PSMC5, PSMC6, PSMD1, PSMD11, PSMD12, PSMD13, PSMD14, PSMD2, PSMD3, PSMD4, PSMD5, PSMD6, PSMD7, PSMD8, PSME1, PSME2, PSME3, PSPC1, PTBP1, PTBP2, PTCD1, PTCD3, PTGES2, PTK2, PTMA, PTMS, PTPMT1, PTPN1, PTPN11, PTPN6, PTPRF, PTRH2, PUF60, PUM1, PURA, PUS7, PWP1, PYCR1, QSOX2, RAB10, RAB11A, RAB11FIP1, RAB13, RAB14, RAB1A, RAB1B, RAB2A, RAB31, RAB34, RAB35, RAB3GAP1, RAB3GAP2, RAB4A, RAB5A, RAB5B, RAB5C, RAB6A, RAB6C, RAB7A, RAB8A, RAB9A, RAC1, RACGAP1, RAD21, RAD23A, RAD23B, RAD50, RAE1, RAF1, RALA, RAN, RANBP1, RANBP2, RANBP6, RANBP9, RANGAP1, RAP1B, RAP1GAP2, RAP2A, RARS1, RAVER1, RBBP7, RBFOX2, RBM10, RBM17, RBM26, RBM27, RBM39, RBM4, RBMX, RCC1, RCC2, RCN1, RCN2, RCN3, RCOR1, RDH11, RDH13, RDX, REEP6, RETSAT, REXO2, RFC1, RFC2, RFC3, RFC4, RHOA, RHOC, RHOG, RHOT1, RHOT2, RICTOR, RIF1, RIMOC1, RIOK1, RIOK2, RIPK1, RNASE8, RNF20, RNF40, RNH1, RNPEP, RO60, ROCK2, RP2, RPA1, RPAP1, RPL10, RPL10A, RPL11, RPL12, RPL13, RPL14, RPL15, RPL17, RPL18, RPL19, RPL21, RPL22, RPL23, RPL23A, RPL24, RPL26, RPL27, RPL27A, RPL28, RPL29, RPL3, RPL30, RPL31, RPL34, RPL35A, RPL36, RPL37A, RPL38, RPL4, RPL5, RPL6, RPL7, RPL7A, RPL8, RPL9, RPLP0, RPLP1, RPLP2, RPN1, RPN2, RPRD1B, RPS10, RPS11, RPS12, RPS13, RPS14, RPS15, RPS15A, RPS16, RPS18, RPS19, RPS19BP1, RPS2, RPS20, RPS21, RPS23, RPS24, RPS25, RPS27, RPS27L, RPS28, RPS29, RPS3, RPS3A, RPS4X, RPS5, RPS6, RPS7, RPS8, RPS9, RPSA, RRAS2, RRM1, RRP12, RSAD1, RSL1D1, RSU1, RTN4, RUSC2, RUVBL1, RUVBL2, S100A10, S100A11, S100A14, S100A4, S100A6, S100A7, S100A8, S100A9, SAAL1, SACK1H, SACM1L, SAE1, SAFB, SAFB2, SAMM50, SAP30BP, SAR1A, SARNP, SARS2, SART3, SASS6, SBDS, SBSN, SCAMP3, SCARB1, SCARB2, SCD, SCFD1, SCGB1D2, SCO1, SCO2, SCRIB, SDC1, SDCBP, SDF2L1, SDF4, SDHA, SDHB, SEC13, SEC22B, SEC23A, SEC23B, SEC24A, SEC24B, SEC24C, SEC31A, SEC61A1, SEC61B, SEC63, SEL1L, SELENBP1, SEMG1, SEMG2, SEPHS1, SEPTIN6, SEPTIN7, SEPTIN9, SERBP1, SERF2, SERPINB1, SERPINB12, SERPINB3, SERPINB6, SERPINH1, SET, SETD3, SF1, SF3A1, SF3A2, SF3A3, SF3B1, SF3B2, SF3B3, SF3B4, SFN, SFPQ, SFXN1, SFXN4, SGTA, SH3GLB1, SHC1, SHMT1, SHMT2, SIGMAR1, SIRT5, SKIC3, SKIC8, SKP1, SLC16A1, SLC16A3, SLC1A3, SLC1A5, SLC25A10, SLC25A11, SLC25A12, SLC25A13, SLC25A22, SLC25A24, SLC25A3, SLC25A5, SLC25A6, SLC2A1, SLC30A1, SLC38A2, SLC39A14, SLC3A2, SLC4A1AP, SLC7A5, SLIRP, SLPI, SLU7, SMAD2, SMARCA4, SMARCA5, SMARCC2, SMARCE1, SMC1A, SMC2, SMC3, SMC4, SMNDC1, SMS, SMTN, SMU1, SNAP23, SND1, SNRNP200, SNRPA, SNRPA1, SNRPB, SNRPD1, SNRPD2, SNRPD3, SNRPE, SNRPG, SNTA1, SNTB1, SNTB2, SNX1, SNX12, SNX2, SNX6, SOD1, SON, SORBS2, SOS1, SP1, SPAG5, SPC24, SPCS2, SPG7, SPR, SPRR1A, SPRYD3, SPTAN1, SPTBN1, SPTLC1, SPTLC2, SQSTM1, SRP14, SRP54, SRP68, SRP72, SRPRB, SRRM2, SRRT, SRSF1, SRSF11, SRSF3, SRSF6, SRSF7, SRSF8, SSB, SSBP1, SSR1, SSR3, SSR4, SSRP1, SSX2IP, ST13, STAM, STAT3, STATH, STIM1, STIP1, STK25, STK3, STMN1, STOM, STOML2, STRAP, STRN, STUB1, STX10, STX18, STX4, STX7, STX8, STXBP3, SUCLG2, SUGT1, SUMO4, SUPT16H, SUPT6H, SUPV3L1, SURF4, SYAP1, SYMPK, SYNCRIP, SYNM, TACC2, TAGLN2, TALDO1, TAMM41, TAP1, TAP2, TARBP1, TARDBP, TARS1, TARS2, TBC1D25, TBC1D4, TBCA, TBCB, TBCE, TCEA1, TCF25, TCOF1, TCP1, TECR, TFAM, TFAP2A, TFCP2, TFG, TFRC, TGM1, TGM3, THOC1, THOC2, THOC3, THOP1, TIA1, TIMM13, TIMM44, TIMM50, TK2, TKT, TLN1, TM9SF2, TMA7, TMED10, TMED4, TMED9, TMEM109, TMEM126A, TMEM132A, TMEM14C, TMEM165, TMEM33, TMOD3, TMPO, TMTC3, TMX1, TNKS, TNKS2, TNPO1, TNPO3, TNS1, TNS3, TOMM20, TOMM22, TOMM34, TOMM40, TOMM6, TOP2A, TOR1AIP1, TOR1AIP2, TPD52, TPD52L2, TPI1, TPM1, TPM2, TPM3, TPM4, TPP1, TPP2, TPR, TPT1, TRABD, TRAF2, TRAM1, TRAP1, TRIM25, TRIM27, TRIM28, TRIM29, TRIM32, TRIM33, TRIM37, TRIM47, TRIM65, TRIOBP, TRIP10, TRIP11, TRIP13, TRMT1, TRMT10C, TRMT112, TRNT1, TSFM, TSLIG3A, TSR1, TTC21B, TTC27, TTI1, TUBA1B, TUBA1C, TUBA4A, TUBA4B, TUBB, TUBB2A, TUBB3, TUBB4B, TUBB6, TUBG1, TUBGCP2, TUFM, TWF1, TXLNA, TXLNG, TXN, TXNDC17, TXNDC5, TXNL1, TXNRD1, TYK2, U2AF2, U2SURP, UACA, UBA1, UBA2, UBA5, UBA52, UBAP2, UBAP2L, UBE2O, UBQLN1, UBQLN2, UBQLN4, UBR4, UBR5, UBTF, UBXN1, UBXN4, UBXN7, UCHL3, UCHL5, UGDH, UGGT1, UGGT2, UGP2, UIMC1, UMPS, UNC45A, UPF1, UQCRC1, UQCRC2, UQCRFS1, UQCRH, URI1, UROD, USO1, USP10, USP14, USP15, USP19, USP33, USP34, USP47, USP5, USP7, USP8, USP9X, UTRN, UXS1, VAMP3, VAMP8, VAPA, VAPB, VAT1, VCL, VCP, VDAC1, VDAC2, VDAC3, VIM, VMP1, VPS26A, VPS33A, VPS35, VPS4A, VPS52, VWA8, WAC, WARS1, WBP11, WDFY3, WDR1, WDR18, WDR26, WDR47, WDR6, WDR77, WNK1, WRNIP1, WTAP, XPNPEP1, XPNPEP3, XPO1, XPO5, XPOT, XRCC5, XRCC6, YARS1, YARS2, YBX1, YME1L1, YTHDF2, YWHAB, YWHAE, YWHAG, YWHAH, YWHAQ, YWHAZ, ZBED1, ZC3H15, ZC3H4, ZC3HAV1, ZGPAT, ZNF207, ZNF281, ZNF326, ZNF593, ZNF598, ZNF609, ZNF706, ZYX

Column: mbc-32-ar25-s002.xlsx-Top_Hits_Complete_Medium-Unnamed_2
Caption: Click here for additional data file
Genes (96): AARS2, ACAD11, ACOT8, AMPD2, ANKRD28, AP2A1, ARMC5, ATAD3A, ATAD3B, ATP1B3, ATP6AP2, BAG2, BAG3, CAPN2, CCDC34, CCDC51, CCN1, CHCHD3, CLINT1, CLTA, CRTAP, CTC1, DHX30, DNAJA2, DNAJA3, DTNB, EIF2AK2, ELP3, ERAL1, ESYT2, FASTKD2, GLG1, GSN, HADHA, HADHB, HPS6, HSPA2, HSPA8, IGF2BP2, IQGAP3, IQSEC1, JPH1, KCTD9, KIF5B, KIFC3, KLC1, KLC2, KLHL13, MLEC, MLF2, MRPL37, MRPS30, MTO1, MYCBP2, MYG1, MYPN, N4BP3, NDUFA8, NDUFB10, NUP85, OBSL1, PGAM5, PIP4K2C, PKP3, PLD1, PPP2R1B, PRPF6, PSAT1, RAB8A, RAE1, RCN2, RFC3, RUSC2, SEC16A, SLC25A22, SNTB1, SNTB2, SPRYD3, SQSTM1, SSX2IP, STUB1, TARBP1, TBC1D25, TNKS, TRIM27, TRIM47, TSLIG3A, TUBA1C, TUBB3, USP15, VDAC3, WDR47, YWHAE, YWHAG, YWHAH, YWHAQ

Column: mbc-32-ar25-s002.xlsx-Top_Hits_Starvation-Unnamed_2
Caption: Click here for additional data file
Genes (117): ABI1, ACAD11, ACOT8, AIFM1, AKAP8L, AKR7A2, AMPD2, AP2A1, AP2S1, APOO, ARL1, ASPH, ATAD3A, ATAD3B, BAG3, BAG5, BAX, BCAP31, CAD, CCN1, CDC73, CHMP4B, CLINT1, CLPB, CNP, CRTAP, CTNNAL1, CYB5B, DNAJA3, DNAJB4, DTNB, ECI2, ELP3, ESYT2, FAM20B, FASTKD2, FBXO45, FECH, FKBP10, FKBP8, FTL, G3BP2, GBA1, HAX1, HNRNPUL1, HSPA2, HSPA4, HSPA4L, HSPA8, HSPBP1, HSPH1, IQGAP3, IQSEC1, JPH1, KCTD9, KIF5B, KLC2, KLHL13, LIMA1, LPCAT1, M6PR, MAMDC2, MLF2, MMGT1, MTARC1, MTO1, MYCBP2, MYO1C, NCAPG2, NDUFS1, NUDT9, NUP188, P4HA1, P4HA2, PDE8B, PFKM, PGAM5, PKP2, PLD1, PLOD2, POLR1C, PPP2CB, PPP2R1A, PPP2R1B, PPP2R5A, PRPF6, PSMB6, RAB11FIP1, RAB3GAP2, RAB8A, RAE1, RCN2, RFC2, RO60, RUSC2, SARS2, SEC16A, SMC1A, SNTB1, SNTB2, SPRYD3, SQSTM1, STUB1, TARBP1, TBC1D25, TNKS, TNKS2, TOMM6, TRNT1, TSLIG3A, TTC27, UBR5, WDR47, YTHDF2, YWHAG, YWHAH, YWHAQ
